Gene lists read by software from the paper's tables and supplementary files (Rummagene). Names were converted to human gene symbols, whatever the organism studied; row order is not kept.

Genes (2162): A1BG AAK1 ABCE1 ABHD14A ABHD14B ABHD17A ABHD2 ABHD5 ABI3 ABLIM1 ABRACL ABTB1 ACADVL ACAP1 ACAP2 ACAT2 ACBD6 ACER3 ACOX1 ACP1 ACP3 ACSL1 ACSL4 ACTB ACTG1 ACTN1 ACTN4 ACTR2 ACTR6 ACYP1 ADA ADA2 ADAM10 ADAM15 ADAM17 ADAM8 ADAMTSL4 ADAP1 ADAP2 ADCY7 ADGRE2 ADGRE5 ADH5 ADISSP ADM ADPGK AFTPH AGFG1 AGO1 AGO4 AGPAT2 AGTPBP1 AGTRAP AHCYL1 AHNAK AHR AIF1 AIP AKAP13 AKR1A1 AKT3 AKTIP ALDH1A1 ALDH2 ALDH3B1 ALDOA ALOX5 ALOX5AP AMPD2 ANAPC15 ANAPC16 ANKH ANKHD1 ANKRD12 ANKRD36 ANKRD36B ANKRD36C ANKRD49 ANKRD50 ANO6 ANP32B ANP32E ANPEP ANXA1 ANXA2 ANXA2R ANXA5 AOAH AP1B1 AP1S2 AP2M1 AP2S1 AP3D1 AP3M2 AP5B1 APAF1 APLP2 APMAP APOBEC3A APOBEC3G APOBR APP AQP3 AQP9 ARAP1 ARAP2 ARB2A ARF3 ARF5 ARGLU1 ARHGAP15 ARHGAP24 ARHGAP26 ARHGAP27 ARHGAP30 ARHGDIB ARHGEF1 ARHGEF10L ARHGEF11 ARHGEF2 ARHGEF40 ARID1A ARID3A ARID4B ARID5B ARL11 ARL4C ARL6IP1 ARL6IP5 ARL8B ARPC1B ARPC3 ARPC4 ARPC5 ARPC5L ARPIN ARRB1 ARRB2 ARRDC4 ARSD ASAH1 ASAP1 ASCC3 ASF1A ASGR1 ASGR2 ASRGL1 ASXL1 ATAD1 ATF4 ATF6 ATF7IP2 ATG16L2 ATG3 ATG5 ATG7 ATM ATOSB ATOX1 ATP11A ATP5F1E ATP5IF1 ATP5MC2 ATP5ME ATP5MF ATP5MG ATP5MJ ATP5PB ATP6AP1 ATP6AP2 ATP6V0A1 ATP6V0B ATP6V0C ATP6V0D1 ATP6V0E2 ATP6V1A ATP6V1B2 ATP6V1F ATP8A1 ATP8B2 AZI2 B2M BACH1 BAG6 BAZ2B BCAS2 BCKDHA BCKDK BCL11B BCL2 BCL3 BCL6 BCL9L BEX2 BEX4 BICD2 BIN1 BLOC1S1 BLOC1S4 BLOC1S6 BLTP3B BLVRA BLVRB BMP2K BNIP2 BNIP3 BNIP3L BOLA3 BORCS5 BRD2 BRD4 BRI3 BRI3BP BRIX1 BST1 BTF3 BTG1 BTG2 BTK BTN3A1 BTN3A2 BUB3 BUD23 C12orf57 C12orf75 C16orf54 C19orf38 C1GALT1 C1QA C1QBP C1orf162 C1orf56 C5AR1 C6orf62 C9orf72 C9orf78 CAB39 CACNA2D4 CACYBP CALHM6 CALM1 CALM2 CALR CAMK1 CAMK4 CAMKK2 CANX CAP1 CAPG CAPNS1 CAPZA1 CAPZA2 CARD16 CARD19 CARD9 CARS2 CASK CASP1 CASP4 CASP8 CASP8AP2 CAST CAT CATSPER1 CBL CBLB CBX5 CCDC107 CCDC149 CCDC167 CCDC186 CCDC66 CCDC69 CCDC85B CCDC88A CCDC88B CCDC88C CCDC91 CCL4 CCL5 CCND2 CCND3 CCNG2 CCNL1 CCNY CCPG1 CCR1 CCR2 CCR7 CCSER2 CCT2 CCT3 CCT4 CCT7 CD14 CD163 CD1D CD2 CD226 CD247 CD27 CD28 CD300E CD300LB CD300LF CD302 CD320 CD33 CD36 CD3D CD3E CD3G CD4 CD40LG CD44 CD47 CD5 CD52 CD53 CD55 CD59 CD6 CD63 CD68 CD69 CD7 CD74 CD79B CD81 CD84 CD86 CD8A CD8B CD93 CD96 CDA CDC14A CDC25B CDC42 CDC42EP3 CDC42SE1 CDC42SE2 CDC50A CDK4 CDKN1B CDKN1C CDKN2D CDV3 CEBPA CEBPB CEBPD CEBPZ CELF1 CENPC CEP170 CEP78 CERS6 CERT1 CES1 CFAP36 CFAP97 CFD CFP CHCHD5 CHD2 CHD3 CHMP1B CHMP2A CHMP4B CHN2 CHORDC1 CHP1 CHPT1 CHST12 CHST13 CHST15 CHURC1 CIAO2A CIB1 CIITA CIMAP1B CIRBP CISH CITED2 CKAP4 CKLF CKS1B CLCN7 CLDND1 CLEC12A CLEC2B CLEC2D CLEC4A CLEC4D CLEC4E CLEC7A CLIC1 CLIP1 CLK1 CLMN CLPP CLTA CLTC CMC1 CMIP CMPK1 CMTM3 CMTM6 CNOT6L CNPY3 CNST CNTLN COLGALT1 COMMD6 COMMD9 COMT COPA COPE COPS9 COQ2 CORO1B CORO1C COTL1 COX11 COX20 COX4I1 COX5B COX6B1 COX6C COX7C COX8A COXFA4 CPD CPEB4 CPM CPNE8 CPPED1 CPT1A CPVL CR1 CRBN CREB5 CREBBP CREBZF CREG1 CREM CRIP1 CRISPLD2 CRTAP CRYBG3 CSDE1 CSF1R CSF2RA CSF2RB CSF3R CSGALNACT2 CST3 CST7 CSTA CTBP2 CTBS CTDNEP1 CTDSP1 CTDSP2 CTNNA1 CTNNBIP1 CTSA CTSB CTSC CTSD CTSH CTSL CTSS CTSW CTSZ CUTA CUX1 CWF19L2 CXCR3 CXCR4 CXorf38 CYB5R4 CYBA CYBB CYBRD1 CYFIP1 CYFIP2 CYLD CYP1B1 CYP20A1 CYP27A1 CYP51A1 CYRIA CYTIP DAD1 DAPK1 DAPP1 DAZAP2 DBF4 DBNL DBP DCAF12 DCAF7 DCK DCXR DDIT4 DDT DDX18 DDX24 DDX3X DDX3Y DDX6 DDX60L DEF8 DEMA1 DENND10 DENND1A DENND2D DENND4B DENND5A DGKA DHRS4 DHRS4L2 DHX57 DIAPH2 DICER1 DMXL2 DNAJB1 DNAJB9 DNAJC10 DNAJC13 DNAJC19 DNAJC5 DNAJC9 DNMT1 DNTTIP1 DOCK10 DOCK2 DOCK5 DOCK8 DOK3 DPP7 DPYD DPYSL2 DRAP1 DSC2 DSE DSTN DUSP1 DUSP2 DUSP22 DUSP3 DUSP6 DUT DYNC1LI2 DYNLL1 DYNLRB1 DYNLT1 DYNLT3 DYRK2 DYSF E2F3 EBP ECHDC1 ECHDC2 EDEM3 EEF1A1 EEF1B2 EEF1E1 EEF1G EEF2 EEIG1 EFHD2 EGR1 EHBP1L1 EIF1AY EIF3A EIF3D EIF3F EIF4A1 EIF4A2 EIF4E2 EIF4E3 EIF4EBP1 EIF4EBP2 EIF4G1 EIF4G2 EIF5A ELOB EMILIN2 EML4 ENO1 ENTPD1 ENY2 EP300 EPB41 EPC1 EPN1 EPSTI1 ERBIN ERG28 ERGIC1 ERGIC2 ERGIC3 ERH ERICH1 ERN1 ESCO1 ETS1 ETS2 ETV6 EVI2A EVI2B EVI5 EVL EWSR1 EXOSC8 EZR F13A1 F5 FAM107B FAM120A FAM13A FAM162A FAM204A FAM91A1 FAR1 FAU FBLN5 FBN2 FBP1 FBXL5 FCER1G FCGR1A FCGR2A FCGR2B FCGR3A FCGRT FCMR FCN1 FDFT1 FERMT3 FES FEZ2 FGD2 FGD4 FGD6 FGL2 FGR FHIP1B FHL3 FKBP11 FKBP15 FKBP1A FKBP5 FLI1 FLII FLNA FLOT1 FLOT2 FLT3LG FMNL1 FNBP4 FNDC3B FOLR3 FOS FOSB FOSL2 FOXO3 FPR1 FPR2 FRAT1 FRAT2 FRMD4B FRY FTH1 FTL FUCA2 FUOM FURIN FUT8 FXYD1 FYB1 FYN G6PD GAA GABARAP GADD45B GADD45G GAK GALK1 GALM GALNT1 GAPDH GAPT GARRE1 GAS7 GASK1B GATA3 GBP1 GBP5 GCA GCC2 GCLM GDI2 GGA3 GIMAP5 GIMAP7 GIMAP8 GIT2 GK GLB1 GLCCI1 GLIPR1 GLIPR2 GLOD4 GLRX GLS GLT1D1 GLTP GLUD1 GLUL GLYR1 GM2A GMFG GMIP GNAI2 GNAQ GNAS GNB1 GNB2 GNB4 GNG10 GNG5 GNLY GNS GOLGA8A GPBAR1 GPBP1 GPCPD1 GPR171 GPR174 GPR183 GPRIN3 GRAP2 GRB2 GRINA GRK2 GRK3 GRK6 GRN GSAP GSTK1 GSTO1 GSTP1 GTF2I GTF3A GUK1 GYPC GZMA GZMH GZMK GZMM H1-2 H1-3 H1-4 H2AJ H3-3A H4C3 HACD3 HACD4 HADHA HADHB HAL HAX1 HCK HCLS1 HDAC1 HDAC9 HDGF HDLBP HEBP1 HEBP2 HELB HELZ HEXB HEXIM1 HHEX HIF1A HINT1 HIPK1 HIPK2 HIPK3 HK1 HK2 HK3 HLA-C HLA-DMB HLA-DPA1 HLA-DPB1 HLA-DQA1 HLA-DQA2 HLA-DQB1 HLA-E HLA-F HM13 HMGB2 HMGN1 HMGN4 HMOX1 HMOX2 HNMT HNRNPA0 HNRNPA1 HNRNPC HNRNPDL HNRNPF HNRNPH1 HNRNPH2 HNRNPU HOMER3 HOOK3 HOPX HP HPSE HRH2 HSBP1 HSD17B11 HSD17B4 HSP90AA1 HSP90AB1 HSPA1A HSPA6 HSPA8 HSPB1 HSPD1 HSPE1 HVCN1 ID2 ID3 IDI1 IER2 IER3 IER5 IER5L IFI16 IFI27L2 IFI30 IFITM1 IFITM2 IFITM3 IFNGR1 IFNGR2 IFT25 IFT38 IGF2R IGFBP7 IGSF6 IKZF1 IKZF3 IL10RB IL13RA1 IL15 IL16 IL17RA IL1RN IL2RG IL32 IL6R IL7R IMP3 IMPA2 IMPDH1 INPP4B INPP5D INPPL1 INSIG1 INSR INTS6 IPMK IQGAP1 IQGAP2 IQSEC1 IRAK3 IRF2BP2 IRF3 IRF5 IRF8 IRS2 ISCU ISG20 ITGA4 ITGA5 ITGA6 ITGAE ITGAM ITGAX ITGB1 ITGB2 ITGB7 ITK ITM2A ITM2C ITPK1 ITPRID2 ITPRIPL2 JAK1 JAK2 JAML JARID2 JAZF1 JDP2 JMJD1C JOSD2 JUN KBTBD11 KCNE3 KCNK6 KCNQ1 KCTD12 KCTD20 KDM1B KDM6B KDM7A KIAA0232 KIAA0319L KIAA0513 KIAA0930 KIDINS220 KIF13A KIF2A KLF10 KLF12 KLF2 KLF4 KLF6 KLF7 KLHDC2 KLHL18 KLHL8 KLRB1 KLRG1 KLRK1 KMT2A KMT2C KRR1 KRT10 KRTCAP2 KYNU LACTB LAIR2 LAMP1 LAMP2 LAMTOR1 LAMTOR2 LAMTOR4 LAMTOR5 LAP3 LAPTM4A LAPTM5 LASP1 LAT LAT2 LBH LCK LCP1 LDHA LDHB LDLRAP1 LEF1 LEPROT LEPROTL1 LFNG LGALS1 LGALS2 LGALS3 LGALS8 LGALS9 LILRA1 LILRA2 LILRA5 LILRA6 LILRB1 LILRB2 LILRB3 LILRB4 LIME1 LIN7A LINS1 LIPA LITAF LMAN1 LMO2 LMO4 LPGAT1 LPIN1 LPIN2 LRBA LRMDA LRP1 LRRC25 LRRC58 LRRFIP1 LRRFIP2 LRRK2 LSP1 LST1 LTA4H LTB LTB4R LTBR LTC4S LUC7L3 LY6E LY86 LY9 LY96 LYAR LYL1 LYN LYPLA1 LYST LYZ MACF1 MACROH2A1 MAD1L1 MAF MAFB MAGED2 MAL MAML3 MAN2A2 MAN2B1 MANBA MANF MAP2K3 MAP3K1 MAP3K11 MAP3K2 MAP3K20 MAP3K3 MAP3K5 MAP4K1 MAP4K4 MAPK1 MAPK14 MARCKS MARCKSL1 MATK MBNL1 MBOAT7 MCEMP1 MCL1 MCTP1 MCUB MDFIC MDH1 MDM2 MEAF6 MED10 MED13L MEF2C MEFV MEGF9 MESD METTL22 METTL23 METTL5 METTL9 MFSD1 MGAT1 MGAT4A MGST1 MGST2 MIB2 MICAL2 MICU1 MIDN MIF MIS18BP1 MKNK1 MLKL MLLT3 MLLT6 MLXIP MNAT1 MNDA MOB1A MOB1B MOB2 MOB3A MOSPD2 MPC2 MPEG1 MPHOSPH10 MPHOSPH8 MPP1 MPP7 MRPL33 MRPL9 MRPS26 MRPS31 MRTFA MS4A6A MS4A7 MSI2 MSL1 MSL3 MSMO1 MSN MSRB1 MSRB2 MT-ATP6 MT-ATP8 MT-CO3 MT-CYB MT-ND1 MT-ND4 MT-ND4L MT2A MTDH MTERF4 MTF1 MTMR11 MTMR3 MTPN MTRFR MTX1 MVP MX2 MXD1 MYADM MYBL1 MYC MYCL MYD88 MYL12A MYL12B MYL6 MYO15B MYO1F MYO1G MYO5A MYO9B MZT2A MZT2B N4BP2L2 NAA38 NAAA NACC2 NADK NAE1 NAGA NAGK NAIP NAMPT NAP1L4 NAPRT NARS1 NBDY NBEAL2 NBPF14 NBPF19 NBR1 NCEH1 NCF1 NCF2 NCF4 NCK1 NCK2 NCKAP1L NCOA1 NCOA4 NCOA7 NCOR2 NCSTN NDFIP1 NDUFA2 NDUFA5 NDUFB1 NDUFV2 NDUFV3 NEK4 NFAM1 NFATC2 NFE2 NFIC NFKBIA NFKBIZ NGRN NHERF1 NHSL2 NIBAN2 NICOL1 NIN NINJ1 NIPBL NKG7 NKIRAS2 NKTR NLRC4 NLRP1 NLRP12 NLRP3 NME3 NMRK1 NMT2 NOD2 NOL7 NOP10 NOP53 NOP58 NOSIP NOTCH2 NPAT NPC2 NPEPPS NPL NPLOC4 NPM1 NPTN NQO2 NRG1 NRGN NSD3 NSFL1C NSMCE3 NT5C2 NUCB2 NUCKS1 NUCLEOLIN NUDCD2 NUDCD3 NUDT16 NUDT3 NUMB NUP214 NUP50 NUP58 NUP62 NXF1 OAF OAZ1 OAZ2 OCIAD2 ODC1 ODF2L OFD1 OGFR OGFRL1 OLIG1 OPTN ORAI1 ORAI2 ORAI3 ORMDL1 OS9 OSBPL11 OSBPL8 OSCAR OXA1L OXLD1 OXNAD1 P2RX7 P2RY10 P2RY13 PABPC1 PADI2 PADI4 PAFAH1B2 PAG1 PAK1 PAK2 PARP1 PARP14 PARP15 PARVG PASK PAXX PBXIP1 PCBP1 PCBP2 PCED1B PCID2 PCM1 PCSK7 PDCD2 PDCD4 PDCD5 PDCD6IP PDE3B PDE4B PDE7A PDK4 PDLIM7 PDXK PEA15 PEBP1 PECAM1 PELI1 PELI2 PER1 PET100 PFDN5 PGAM1 PGD PGGHG PGK1 PGLS PHB1 PHB2 PHC2 PHF1 PHF20L1 PHF21A PHIP PHKB PHTF2 PIAS1 PIBF1 PICALM PID1 PIK3AP1 PIK3IP1 PIK3R1 PILRA PIM1 PIP4K2A PISD PITHD1 PITPNC1 PKM PKN2 PLA2G7 PLAAT4 PLAGL1 PLAUR PLBD1 PLCB1 PLCB2 PLD3 PLD4 PLEC PLEK PLEKHA1 PLEKHB2 PLEKHF1 PLEKHO1 PLEKHO2 PLIN2 PLIN3 PLP2 PLPPR2 PLSCR1 PLXDC2 PLXNB2 PLXNC1 PLXND1 PMS1 PNISR PNN PNPLA2 PNPLA6 POLE4 POLK POLR1H POLR2C POLR2E POLR2L POLR3GL POR POU2F2 PPA1 PPDPF PPIA PPIB PPIF PPM1F PPM1K PPP1R14B PPP1R15A PPP1R18 PPP1R2 PPP1R35 PPP1R9B PPP2R1A PPP2R5C PPP3CC PPP3R1 PPP4C PPT1 PPTC7 PRAM1 PRCP PRDM1 PRDX2 PRDX3 PRELID1 PRF1 PRH1 PRKACA PRKACB PRKAG2 PRKAR1A PRKCA PRKCB PRKCD PRKCH PRKCSH PRMT1 PRMT2 PRMT2IP PRPF38B PRR13 PRR5 PRRG4 PSAP PSEN1 PSIP1 PSMA4 PSMB3 PSMB4 PSMB9 PSMC5 PSTPIP1 PTAFR PTBP3 PTCH2 PTEN PTGER2 PTGES3 PTK2B PTMA PTPN12 PTPN18 PTPN22 PTPN4 PTPN7 PTPRE PTPRJ PTRHD1 PTTG1IP PUM1 PUM3 PURA PXK PXN PYCARD PYCR2 PYGL PYHIN1 PYURF QKI QPCT QSER1 QSOX1 RAB10 RAB11FIP1 RAB1A RAB24 RAB27A RAB31 RAB32 RAB34 RAB3D RAB5C RAB5IF RAB7A RAC1 RAC2 RACK1 RAF1 RALB RAN RANBP1 RAPGEF6 RARA RASA2 RASA3 RASAL3 RASGRP1 RASGRP2 RASGRP4 RASSF2 RASSF3 RASSF4 RASSF7 RB1CC1 RBBP7 RBL2 RBM23 RBM47 RBM5 RBMS1 RBP7 RBPJ RC3H1 RCAN3 RCBTB2 RCN2 RCOR1 RCSD1 RDH14 REL RELB RELL1 RELT RENBP RESF1 RETN REXO2 RFC1 RFLNB RGCC RGL4 RGS10 RGS18 RGS2 RHOA RHOB RHOC RHOF RHOG RHOH RHOQ RHOT1 RIC3 RILP RILPL2 RIN2 RIN3 RIOK3 RIPOR1 RIT1 RNASE2 RNASE6 RNASEH2C RNASEK RNF113A RNF126 RNF13 RNF130 RNF135 RNF141 RNF144B RNF149 RNF166 RNF181 RNF19A RNF216 RNF24 RNH1 RNMT RNPEP ROCK1 ROGDI ROMO1 RORA RP2 RPA2 RPA3 RPAP2 RPL10 RPL10A RPL11 RPL12 RPL13 RPL14 RPL17 RPL18 RPL18A RPL19 RPL21 RPL23 RPL23A RPL24 RPL27A RPL28 RPL29 RPL3 RPL30 RPL32 RPL34 RPL35 RPL35A RPL36 RPL36A RPL36AL RPL37 RPL38 RPL39 RPL41 RPL5 RPL6 RPL7 RPL7A RPL8 RPL9 RPN1 RPS10 RPS11 RPS12 RPS14 RPS15 RPS15A RPS16 RPS17 RPS18 RPS19 RPS2 RPS21 RPS23 RPS25 RPS27 RPS27A RPS27L RPS28 RPS29 RPS3 RPS3A RPS4X RPS4Y1 RPS5 RPS6 RPS6KA1 RPS6KA4 RPS7 RPS8 RPSA RRBP1 RREB1 RRP12 RSBN1 RTN1 RTN3 RTN4 RUNX3 RXRA RYBP S100A10 S100A11 S100A12 S100A4 S100A6 S100A8 S100A9 S100Z S1PR1 S1PR3 S1PR4 SAMD3 SAMD9 SAMHD1 SAP30 SAR1A SARAF SASH3 SAT1 SAT2 SBDS SBF2 SCAND1 SCARB2 SCIMP SCLT1 SCML4 SCO2 SCPEP1 SDCBP SDF2L1 SEC11A SEC11C SEC14L1 SEC61A1 SECTM1 SELENOK SELENOM SELENOW SELPLG SEMA4A SENP7 SEPTIN1 SEPTIN2 SEPTIN6 SEPTIN7 SERF2 SERP1 SERPINA1 SERPINB1 SERPINB6 SERPINB8 SERTAD2 SESN1 SESTD1 SETD7 SETX SF1 SF3B5 SFI1 SFXN1 SGK1 SGK3 SGMS2 SH2B3 SH2D1A SH3BGRL SH3BGRL3 SH3BP2 SH3KBP1 SHFL SHKBP1 SHOC2 SHTN1 SIGIRR SIGLEC14 SIGLEC7 SIGLEC9 SIK3 SINHCAF SIRAL2 SIRPA SIRPB1 SIRPB2 SIT1 SKAP1 SKAP2 SKP1 SLA SLAMF1 SLC11A1 SLC12A6 SLC12A9 SLC15A3 SLC16A3 SLC16A6 SLC20A1 SLC24A4 SLC25A24 SLC25A38 SLC25A6 SLC27A1 SLC27A3 SLC2A3 SLC2A4RG SLC31A1 SLC31A2 SLC36A4 SLC38A1 SLC38A10 SLC39A10 SLC40A1 SLC43A2 SLC43A3 SLC44A1 SLC44A2 SLC46A2 SLC4A7 SLC6A6 SLC71A2 SLC7A7 SLC8A1 SLCO3A1 SLF1 SLFN11 SLFN12 SLFN12L SLFN5 SLIRP SMAP2 SMARCD3 SMC3 SMCO4 SMCR8 SMDT1 SMIM14 SNAP23 SNF8 SNRPA1 SNRPD2 SNRPN SNU13 SNX10 SNX18 SNX2 SNX27 SNX29 SNX30 SOAT1 SOCS1 SOD1 SOD2 SORL1 SORT1 SOS2 SOX4 SP1 SP140 SP140L SP3 SPCS1 SPCS2 SPECC1 SPG11 SPG21 SPI1 SPIDR SPN SPOCK2 SPOPL SPSB3 SPTAN1 SPTBN1 SPTLC2 SPTSSA SQLE SQOR SQSTM1 SRA1 SRGN SRI SRM SRP9 SRSF10 SRSF2 SRSF5 SRSF7 SRSF8 SS18L2 SSB SSBP1 SSBP4 SSH2 SSR1 SSR2 ST3GAL6 ST6GAL1 STAB1 STAC3 STAT2 STAT4 STAT5A STAT6 STEAP4 STIM2 STK17A STK17B STK38L STK4 STMN1 STMN3 STMP1 STOM STX10 STX11 STX12 STX3 STX6 STX7 STXBP2 SUB1 SULF2 SULT1A1 SUN2 SUPT4H1 SUSD3 SVIP SYK SYNE1 SYNE2 SYNGR2 SYNRG SYTL1 TACC1 TAF7 TAGAP TAGLN2 TALDO1 TANK TAOK1 TAP1 TARS3 TASL TAX1BP1 TBC1D10C TBC1D4 TBC1D9 TBCB TBCC TBL1X TBXAS1 TC2N TCF7 TCIRG1 TECR TENT5A TERF2IP TESC TESPA1 TET2 TET3 TEX264 TFDP2 TFE3 TFEB TFEC TGFBI TGOLN2 THAP7 THBS1 THEM4 THEMIS THEMIS2 THOC3 THUMPD1 THYN1 TIAM1 TICAM2 TIMM13 TIMM8B TIMP2 TIPE2 TK2 TKT TLE3 TLE5 TLK1 TLN1 TLR1 TLR2 TLR4 TLR5 TLR6 TLR8 TM9SF2 TMC6 TMC8 TMED4 TMED9 TMEM109 TMEM120B TMEM127 TMEM134 TMEM144 TMEM14B TMEM154 TMEM156 TMEM165 TMEM167A TMEM170B TMEM176A TMEM176B TMEM204 TMEM205 TMEM219 TMEM223 TMEM238 TMEM243 TMEM263 TMEM33 TMEM35B TMEM41B TMEM63A TMEM91 TMSB10 TMT1A TNF TNFAIP2 TNFAIP8 TNFRSF10B TNFRSF1A TNFRSF1B TNFRSF25 TNFRSF4 TNFSF10 TNFSF13 TNFSF13B TNIK TNNT1 TNRC18 TNRC6C TNS3 TOB1 TOLLIP TOM1 TOMM20 TOMM5 TOMM7 TOP1 TP53I13 TPCN1 TPD52L2 TPI1 TPM3 TPP1 TPR TRABD2A TRADD TRAF1 TRAF3IP3 TRAF5 TRAFD1 TRANK1 TRAPPC10 TRAPPC2 TRAPPC4 TRAPPC5 TRAPPC6A TRAT1 TREM1 TRIM25 TRIM38 TRIM44 TRIM59 TRIM8 TRIO TRIOBP TRIP12 TRIQK TRMT1 TRMT10C TRMT11 TRMT112 TRPS1 TSEN34 TSEN54 TSPAN4 TSPO TSPYL1 TSPYL2 TST TSTD1 TTC14 TTC19 TTC39C TTC7A TTYH3 TUBA1B TUBA4A TUBB TUBGCP2 TUT4 TUT7 TXK TXN TXNDC17 TXNIP TYK2 TYMP TYROBP TZMP1 U2AF1L4 UBA1 UBA3 UBE2D1 UBE2D2 UBE2D3 UBE2N UBE2R2 UBE2W UBXN1 UBXN11 UGCG ULK1 UNC93B1 UPP1 UQCR11 UQCRC1 UQCRH UQCRQ URI1 USP15 USP3 USP32 USP4 USP8 UTRN UXT VAMP2 VAMP3 VAMP8 VASP VCAN VDAC2 VEGFB VIM VMA21 VMO1 VMP1 VNN1 VNN2 VPS13A VSIR VSTM1 WAC WARS1 WAS WASF2 WASHC1 WASHC2A WASHC2C WASHC3 WASHC4 WDFY2 WDFY3 WDR26 WDR54 WDR83OS WSB1 XBP1 XRN1 XRN2 YBX3 YTHDF3 YWHAB YWHAE YWHAG YWHAQ YY1 ZAP70 ZBED11 ZBTB20 ZBTB24 ZBTB25 ZBTB38 ZBTB7A ZBTB7B ZC3H8 ZC3HAV1 ZCCHC7 ZDHHC1 ZDHHC20 ZDHHC7 ZEB2 ZFAND5 ZFHX3 ZFP36L1 ZFYVE16 ZMAT2 ZMIZ1 ZNF101 ZNF106 ZNF141 ZNF217 ZNF276 ZNF292 ZNF302 ZNF385A ZNF428 ZNF467 ZNF506 ZNF516 ZNF518A ZNF708 ZNF721 ZNF737 ZNF83 ZNF91 ZNF92 ZNHIT1 ZRANB2 ZSWIM6 ZYX
Column: pnas.2221007120.sd06.xlsx-classical_monocytes-Unnamed_0
Caption: Dataset S06 (XLSX)  Click here for additional data file

Genes (1299): A2M AAK1 ABHD14B ABHD17A ABI3 ABLIM1 ACAP1 ACTB ACTN1 ACTR2 ADA2 ADAM15 ADAM8 ADAP2 ADD3 ADGRE2 ADGRE5 ADISSP AGPAT3 AGTPBP1 AIF1 AIG1 AKNA AKR1A1 AKR1B1 ALDH2 ALDH3B1 ALOX5 ALOX5AP ANKRD12 ANKRD36 ANKRD36C ANKZF1 ANP32E ANXA1 ANXA2 ANXA2R ANXA4 ANXA5 ANXA6 AP1B1 AP1S2 AP2A1 AP2S1 APLP2 APMAP APOBEC3A APOBEC3G APOC1 APOC2 APOE APPL1 APRT AQP3 ARAP1 ARF3 ARGLU1 ARHGAP15 ARHGAP18 ARHGAP21 ARHGAP22 ARHGAP24 ARHGAP27 ARHGAP6 ARHGEF1 ARHGEF10L ARID4B ARID5B ARL2 ARL4C ARL5A ARL6IP4 ARPC1B ARPC2 ARPC3 ARPC4 ARPC5 ARPC5L ARRB1 ARRB2 ASAH1 ASH1L ATF5 ATF7IP2 ATG3 ATOH8 ATOX1 ATP1B3 ATP2A3 ATP2B1 ATP2B4 ATP5F1B ATP5IF1 ATP5MC3 ATP6AP2 ATP6V0B ATP6V0C ATP6V0E2 ATP6V1B2 ATP8A1 ATP8B2 AVPI1 AXL B2M B4GALT1 BAG1 BASP1 BATF BATF3 BCL11B BCL2 BCL2A1 BCL9L BHLHE41 BID BLNK BLOC1S1 BMP2K BNIP3 BNIP3L BRI3 BRK1 BST2 BTG1 BTG2 BTK BTN3A2 BUB3 C12orf57 C12orf75 C16orf54 C19orf38 C1QA C1QB C1QC C1orf162 C1orf54 C3 C3AR1 C5AR1 C9orf72 CA5B CACUL1 CALHM6 CALM1 CALM2 CALML4 CAMK1 CAMK1D CAMK4 CAP1 CAPNS1 CAPZA2 CAPZB CARD16 CASK CASP1 CASP8 CBL CBLB CCDC47 CCDC66 CCDC88A CCDC88C CCL5 CCND1 CCND2 CCND3 CCNDBP1 CCR1 CCR2 CCR7 CCSER2 CCT5 CD14 CD163 CD2 CD226 CD247 CD27 CD300A CD300C CD300E CD300LF CD302 CD320 CD33 CD36 CD3D CD3E CD3G CD4 CD40 CD40LG CD44 CD47 CD5 CD52 CD55 CD6 CD63 CD68 CD69 CD7 CD74 CD81 CD82 CD83 CD86 CD8B CD9 CD96 CD99 CDC14A CDC25B CDC42 CDC42EP2 CDC42EP3 CDC42SE2 CDH23 CDK2AP1 CDKN1A CDKN1B CDKN1C CDKN2D CDV3 CEBPA CEBPB CEBPD CEBPG CENPC CFAP36 CFD CFL1 CFP CH25H CHCHD10 CHD2 CHD3 CHD9 CHP1 CHST12 CHST15 CHURC1 CIAO2A CIITA CISD3 CISH CITED2 CLDND1 CLEC10A CLEC12A CLEC2D CLEC5A CLEC7A CLIC1 CLTA CMKLR1 CMTM3 CMTM6 CNDP2 CNN2 CNOT6L CNPY3 CNTLN COLEC12 COLGALT1 COMT COTL1 COX5A COX5B COX6B1 COX7B COX8A CPPED1 CPVL CREBL2 CREG1 CREM CSF1R CSF2RA CSF3R CSK CST3 CST7 CSTB CTBP2 CTNNA1 CTNNB1 CTNND1 CTSB CTSC CTSH CTSL CTSS CTSW CTSZ CTTNBP2 CTTNBP2NL CUTA CX3CR1 CXADR CXCL16 CXCR3 CXCR4 CYBA CYBB CYC1 CYFIP1 CYLD CYP1B1 CYP27A1 CYP51A1 CYRIA CYRIB CYTH4 DAB2 DBI DBNDD2 DBNL DDAH2 DDIT4 DDX17 DDX21 DDX24 DDX6 DENND2D DENND3 DENND6B DGKA DGKZ DHPS DHRS9 DNAJA1 DNASE1L1 DOCK4 DOCK5 DPYSL2 DRAM1 DRAP1 DSE DST DUSP1 DUSP2 DUSP6 DYNLL1 DYRK2 EAF2 EEIG1 EGR1 EHBP1L1 EHD1 EIF3G EIF4A1 EIF4E3 EIF4EBP1 EMB EMP3 ENG ENY2 EPB41 EPB41L2 EPB41L3 EPC1 EPN1 EPS8 ERCC1 ERN1 ERP29 ETS1 ETS2 ETV5 EVI5 EVL F13A1 FADS1 FAM107B FAM110A FAM117A FAM32A FBP1 FCER1G FCGBP FCGR1A FCGR2A FCGR2B FCGR3A FCGRT FCHO2 FCMR FEZ2 FGD2 FGD4 FGL2 FGR FILIP1L FKBP11 FKBP15 FKBP1A FLT3LG FMNL2 FN1 FOLR2 FOS FOSL2 FOXP1 FPR3 FRMD4B FSCN1 FTH1 FTL FUCA2 FUOM FYN GAA GABARAP GAPDH GAS6 GATA3 GATM GBP5 GCC2 GCH1 GCHFR GDI2 GIMAP1 GIMAP4 GIMAP5 GIMAP7 GLA GLS GLUL GNAI2 GNAS GNB2 GNB4 GNG5 GNGT2 GNLY GNS GOLGA8A GOLIM4 GPBAR1 GPBP1 GPR155 GPR174 GPR183 GPR34 GPRC5C GPX4 GRAP2 GRB2 GRINA GRK3 GRK6 GRN GSN GSTK1 GSTO1 GSTP1 GUSB GZMA GZMK GZMM H1-0 H1-2 H1-3 H4C3 HACD4 HAMP HAVCR2 HBEGF HCK HDAC1 HDLBP HECTD2 HELB HERPUD1 HES4 HGF HHEX HIF1A HIGD2A HINT1 HK3 HLA-A HLA-C HLA-DMA HLA-DMB HLA-DOA HLA-DPA1 HLA-DPB1 HLA-DQA1 HLA-DQA2 HLA-DQB1 HLA-DRA HLA-DRB1 HLA-DRB5 HLA-F HMGB1 HMGB2 HMGN1 HMOX1 HMOX2 HNMT HNRNPA1 HNRNPAB HNRNPH1 HOPX HSBP1 HSP90AA1 HSP90AB1 HSPA1A HSPA6 HSPA8 HSPB1 HVCN1 ICA1 ICAM3 ID3 IER5 IER5L IFI30 IFI44L IFI6 IFIT2 IFIT3 IFITM1 IFITM2 IFITM3 IFNAR1 IFNGR1 IFNGR2 IGF2R IGSF6 IKZF3 IL10 IL10RA IL10RB IL13RA1 IL16 IL18 IL1B IL27RA IL2RG IL32 IL7R IMP3 INPP4B INSIG1 INTS6 IPCEF1 IQGAP2 IRAK3 IRF3 IRF5 ISG15 ISG20 ITGA4 ITGAL ITGAM ITGAX ITGB1 ITGB2 ITGB5 ITGB7 ITK ITM2A ITM2B ITM2C ITPRIPL2 ITSN2 JAK1 JAK2 JDP2 JUNB JUP KAT6B KCNMA1 KDM1B KHDRBS3 KIAA0040 KIAA0930 KIF2A KLF12 KLF2 KLF3 KLF4 KLHL5 KLRB1 KLRG1 KMT2A KRT10 KYNU LACTB LAIR1 LAIR2 LAMTOR2 LAMTOR4 LAP3 LAPTM4A LAPTM5 LAT LAT2 LBH LBR LCK LDHA LDHB LDLRAP1 LEF1 LEPROTL1 LFNG LGALS1 LGALS3 LGALS9 LGMN LILRA1 LILRA2 LILRA5 LILRB1 LILRB2 LILRB3 LILRB4 LIME1 LINS1 LIPA LMO2 LMO4 LPAR6 LPCAT2 LPIN1 LRBA LRMDA LRP1 LRRC25 LRRFIP1 LSM4 LST1 LTA4H LTB LTBR LTC4S LUC7L3 LY6E LY86 LY9 LY96 LYAR LYL1 LYN LYST LYVE1 LYZ MACROH2A1 MAF MAFB MAL MAN1A2 MAN2B1 MAP3K11 MAP3K8 MAPKAPK3 MARCKS MARCO MATK MBD2 MBP MCOLN1 MCUB MDFIC MDM4 MED10 MEF2A MEF2C MEGF9 METRNL METTL9 MFSD1 MFSD12 MGAT1 MGAT4A MGLL MGST1 MGST2 MIB2 MICOS10 MICOS13 MIS18BP1 MLLT3 MLLT6 MNDA MOB1A MPC1 MPHOSPH8 MPP1 MRC1 MRPL12 MS4A4A MS4A6A MS4A7 MSI2 MSN MSR1 MSRB2 MT-ATP6 MT-CYB MT-ND2 MT-ND4L MT2A MTERF4 MTHFD1L MTHFD2 MTPN MTRFR MTSS1 MXD4 MYBL1 MYC MYD88 MYH9 MYL12A MYL6 MYOF MZT2A MZT2B N4BP2L2 NAA20 NAAA NAE1 NAGA NAGK NAMPT NANS NAP1L1 NAP1L4 NCF2 NCK2 NCKAP1L NCOR2 NDUFB2 NDUFB5 NDUFB7 NDUFS7 NDUFV3 NENF NFE2L2 NFKBID NFKBIZ NHERF1 NICOL1 NINJ1 NIPSNAP2 NKG7 NKTR NLRC5 NME2 NMRK1 NOP10 NOP53 NOSIP NOTCH2 NPC2 NPL NPM1 NR4A1 NRG1 NRGN NRP2 NSD3 NSMCE3 NUCB2 NUDT16 NUDT3 OAS1 OAZ1 OCIAD2 ODF2L OFD1 OGA OGFRL1 OGT OLR1 OPTN ORAI1 ORMDL1 OSBPL11 OSBPL1A OSCAR OST4 OTUD1 OTULINL OXNAD1 P2RX4 P2RX7 P2RY10 P2RY13 P2RY8 P4HA1 PABPC4 PAK1 PAPSS2 PARP8 PASK PAXX PBXIP1 PCBD1 PCED1B PCNX1 PDCD4 PDE3B PDE7A PDGFB PDK4 PEA15 PEAK1 PEBP1 PECAM1 PEPD PFKL PGK1 PGLS PHF1 PHPT1 PIK3AP1 PIK3CG PIK3IP1 PILRA PIM1 PIP4K2A PITPNC1 PKN1 PLAAT3 PLAAT4 PLAC8 PLAGL2 PLAUR PLCB2 PLD3 PLD4 PLEK PLEKHF1 PLEKHO1 PLP2 PLSCR1 PLTP PLXDC2 PLXNB2 PNISR PNPLA6 POLD4 POMP POU2F2 PPCDC PPDPF PPM1F PPM1K PPP1R2 PPP1R35 PPP2R5C PPT1 PRAM1 PRCP PRDM1 PRDX1 PRDX2 PRDX4 PRDX5 PRELID1 PRF1 PRKACA PRKCD PRKCH PRMT2IP PSAP PSIP1 PSMA4 PSMC4 PSME2 PSTPIP1 PTGER2 PTMS PTP4A2 PTPN18 PTPN4 PTPN6 PTPN7 PTPRE PTPRJ PTTG1IP PXDC1 PYCARD PYHIN1 QKI R3HDM4 RAB10 RAB13 RAB20 RAB24 RAB27A RAB31 RAB32 RAB34 RAB8A RABAC1 RAC1 RAC2 RALB RAP2A RAP2B RAPGEF1 RAPGEF6 RAPH1 RARA RASA2 RASAL3 RASGEF1B RASGRP1 RASSF4 RASSF7 RB1 RBL2 RBPJ RBX1 RCAN3 RCN2 REL RESF1 RGCC RGS10 RGS12 RGS14 RGS19 RHBDF2 RHOA RHOB RHOC RHOF RHOG RHOH RHOQ RIC3 RIN2 RIN3 RIPOR2 RNASE1 RNASE2 RNASE6 RNASEK RNASET2 RND3 RNF125 RNF13 RNF130 RNF141 RNF144B RNF149 RNH1 RORA RPL10A RPL11 RPL13 RPL14 RPL18 RPL19 RPL23A RPL24 RPL28 RPL3 RPL30 RPL31 RPL32 RPL34 RPL35A RPL36 RPL36AL RPL37 RPL39 RPL41 RPL5 RPL6 RPL9 RPLP2 RPS10 RPS12 RPS14 RPS15 RPS15A RPS18 RPS21 RPS23 RPS25 RPS26 RPS27 RPS27A RPS28 RPS29 RPS3 RPS4X RPS4Y1 RPS5 RPS7 RPSA RRAS RRBP1 RSBN1 RSRP1 RTN4 RXRA RYBP S100A11 S100A12 S100A4 S100A6 S100A8 S100A9 S1PR1 S1PR4 SAMD3 SAMD4A SAMHD1 SARAF SAT1 SCARB2 SCIMP SCIN SCN1B SCO2 SCPEP1 SDCBP SEC11A SEC11C SEC14L1 SECTM1 SELENOM SELENOP SELL SEMA4D SENP7 SEPTIN1 SEPTIN2 SEPTIN6 SEPTIN7 SERF2 SERPINA1 SERPINB6 SERPINF1 SF1 SF3B1 SFI1 SFMBT2 SFT2D1 SFT2D2 SFXN1 SGK1 SH2B3 SH2D1A SH2D3C SH3BGRL SH3BP2 SH3TC1 SHTN1 SIDT2 SIGIRR SIGLEC10 SIT1 SKAP1 SKAP2 SKIL SLAMF1 SLC11A1 SLC15A3 SLC16A3 SLC1A3 SLC24A4 SLC25A3 SLC25A5 SLC25A6 SLC2A3 SLC2A4RG SLC2A5 SLC2A6 SLC31A2 SLC38A1 SLC38A2 SLC43A2 SLC7A7 SLC8A1 SLC9A9 SLCO2B1 SLF1 SLFN5 SMAP2 SMCHD1 SMCO4 SMPDL3A SNCA SNRPN SNX10 SNX18 SNX2 SNX3 SNX6 SNX9 SOCS6 SOD1 SORT1 SP100 SPATA6 SPI1 SPN SPOCK2 SPP1 SPRED1 SPSB3 SPTAN1 SPTBN1 SRGAP2 SRGAP2B SRGAP2C SRGN SRP9 SRPK1 SRSF10 SRSF2 SRSF5 SRSF7 SRSF8 SS18L2 SSH2 SSR2 SSR3 ST3GAL5 STAB1 STAC3 STAT4 STEAP3 STK17A STK17B STK4 STMN3 STX11 STX12 STX7 STXBP2 SUB1 SULF2 SUN2 SUPT4H1 SVIP SWAP70 SYNE1 SYNE2 SYNGR2 SYNRG SYTL1 TACC3 TAGAP TAGLN TAGLN2 TAP1 TARS3 TBC1D10C TBC1D12 TBC1D4 TBC1D8 TBXAS1 TC2N TCF4 TCF7 TCF7L2 TCIRG1 TERF2IP TESPA1 TGFBI THEM4 THEMIS THEMIS2 THOC3 TIMD4 TIMP1 TIMP2 TLE5 TLK1 TLN1 TLR2 TLR4 TM6SF1 TMA7 TMBIM4 TMEM123 TMEM14C TMEM176A TMEM176B TMEM204 TMEM238 TMEM243 TMEM63A TMEM70 TMSB10 TMSB4X TMT1A TMX4 TNFAIP2 TNFAIP8 TNFRSF1B TNFRSF25 TNFRSF4 TNFRSF8 TNFSF13 TNFSF13B TNIK TNRC6B TOMM7 TPI1 TPM3 TPMT TPP1 TRABD TRABD2A TRADD TRAF3IP3 TRAF5 TRAPPC5 TRAT1 TREM2 TRIM59 TRIM8 TRMT1 TSPAN14 TSPAN33 TSPAN4 TSPO TSPYL2 TSTD1 TTC14 TTC39C TTYH3 TUBA1A TUBA1B TUBA4A TUT4 TUT7 TXN TXN2 TYMP TYROBP UBE2E2 UBE2R2 ULK2 UNC119 UNC93B1 UQCRC1 URI1 USP15 USP34 USP48 VAMP2 VAMP3 VAMP5 VAMP8 VASP VDAC1 VMO1 VPS13A VPS29 VPS35 VSIG4 VSIR WARS1 WASF2 WASHC4 WDR11 WDR83OS WSB1 XBP1 XRN1 YBX1 YBX3 YWHAE YWHAH ZAP70 ZBED11 ZBTB7A ZC3HAV1 ZEB2 ZFAND5 ZFHX3 ZFP36 ZFP36L1 ZFP36L2 ZMIZ1 ZMYND15 ZNF101 ZNF106 ZNF276 ZNF385A ZNF703 ZRANB2
Column: pnas.2221007120.sd06.xlsx-intermediate_monocytes-Unnamed_0
Caption: Dataset S06 (XLSX)  Click here for additional data file

Paper: PMC10293805 (part 18 of 24)
